Source: Rummagene, which extracts columns of genes from supplementary tables. Genes are given as human symbols even where the study used another organism, and not in the table's order.

Genes (10): AURKA, CCNB1, DLGAP5, CCNA2, BIRC5, CHEK1, TTK, CDK1, NUF2, BUB1B
Column: 12672_2025_Article_4360.nxml-Table_1-Gene

Genes (10): CAPN3, MS4A14, MS4A6A, ITGAX, MPEG1, GIMAP8, NCKAP1L, IL3RA, PDE1B, CD163
Column: 12672_2025_Article_4360.nxml-Table_2-Gene

Genes (7): CCNA2, AURKA, CHEK1, CCNB1, DLGAP2, NUF2, BIRC5
Column: 12672_2025_Article_4360.nxml-Table_3-Gene

Genes (7): GIMAP8, MS4A14, PDE1B, IL3RA, CAPN3, ITGAX, MPEG1
Column: 12672_2025_Article_4360.nxml-Table_4-Gene

Genes (11): FOXM1, TTK, CCNA2, CHEK1, BUB1B, CCNB1, AURKA, DLGAP5, BIRC5, MAD2L1, NUF2
Column: 12672_2025_Article_4360.nxml-Table_5-Gene_Name

Genes (5): IL3RA, GIMAP8, MPEG1, CAPN3, MS4A14
Column: 12672_2025_Article_4360.nxml-Table_6-Gene_Name

Genes (100): KIF15, UBE2T, SPAG5, BUB1, CDCA5, CDC25C, RACGAP1, DSCC1, SACK1D, CKS1B, RFC3, CENPK, RAD51AP1, KIF20A, ANLN, CENPF, MELK, CDC45, CDCA2, BIRC5, PPAT, GINS2, DEPDC1, BUB1B, POLE2, PAICS, PLK4, ZWINT, AURKA, CENPN, NUF2, PTTG1, DDIAS, GTSE1, CHEK1, RAD51, SGO1, HMMR, NEIL3, NCAPG, RRM2, KIF23, NUSAP1, CENPU, MCM4, DLGAP5, SHCBP1, NEK2, CDCA8, CDC6, HJURP, FANCI, CKS2, RRM1, TMPO, STIL, CDKN3, CCNA2, CEP55, EXO1, WDHD1, MCM10, DBF4, FEN1, CDCA7, DTL, OIP5, BLM, SKA3, TOP2A, NDC1, KNSTRN, DEPDC1B, RFC5, TPX2, CCNB2, ARHGAP11A, TTK, PRC1, NCAPH, ATAD2, UBE2C, KPNA2, CDC20, KIF2C, LRR1, GMNN, CDK1, PARPBP, SGO2, MND1, RFC4, CCNB1, ORC1, AURKB, TRIP13, PBK, CKAP2L, CENPA, KIF4A
Column: 12672_2025_4360_MOESM1_ESM.docx-1-Gene_Name

Genes (98): TLR7, HK3, MPEG1, FCN1, TESPA1, LILRB5, LRRC25, CSF3R, HAVCR2, IL3RA, VMAC, PDE1B, CD34, ITGAX, MS4A6A, P2RY14, STAB1, MAN1C1, SASH3, DNAH1, TAGAP, TMEM229B, MYH11, SCARF1, CD4, NFAM1, GTF2IRD2, CPQ, LYVE1, PYHIN1, JAML, PLCL1, GIMAP7, LST1, P2RY13, CD180, CLEC12A, PRAM1, LOXHD1, SLAMF6, NCKAP1L, LCP2, PTPRC, SIGLEC1, CD93, TMEM204, ITGAL, CAPN3, SIGLEC9, P2RY12, LYZ, IL16, CD84, FGD2, ABCC6, MS4A4A, CYBB, ACVRL1, GIMAP2, VWF, FCGR3A, LILRB2, GIMAP8, PECAM1, LILRB4, WDFY4, PZP, MS4A14, SLC27A1, NLRC3, SHE, ADCY4, SH2D3C, GJA4, FOLR2, TYROBP, AIF1, GIMAP5, GIMAP4, PNPLA7, CLEC1A, CCDC170, MS4A7, C5AR1, TBC1D10C, SPI1, CSF2RB, A2M, CROCC2, SLAMF8, PLVAP, FGL2, LAIR1, PCDH12, CD163, BIN2, GIMAP1, GIMAP6
Column: 12672_2025_4360_MOESM1_ESM.docx-2-Gene_Name

Paper: PMC12824082
